Paper: PMC4827823
Gene lists read by software from the paper's tables and supplementary files (Rummagene). Names were converted to human gene symbols, whatever the organism studied; row order is not kept.

Column: pone.0153177.s001.xlsx-Control-Name
Caption: Gait Deviation Index and Hip Muscle Strength data.(XLSX)  Click here for additional data file
Genes (11): C4A BBS9 C6 SUPT20H C5 C9 C2 C12orf57 PLAC8 C3 C7
